Gene lists read by software from the paper's tables and supplementary files (Rummagene). Names were converted to human gene symbols, whatever the organism studied; row order is not kept.

Genes (117): ABCC3 ABHD16A ABHD4 ADAM12 ADAM9 ADGRL3 AK9 ALOX12 ANKRD33B ARHGAP21 ARHGAP32 ATP5MC1 BAMBI C1orf116 CARM1 CD69 CDKN2AIP CEP170 CGA CGB8 CLEC1B CMTM5 CNST CPE CSH1 CSH2 CSRNP1 CYP19A1 DAB2 DENND2C DNAJC25-GNG10 DTNBP1 EGLN3 ERMAP FAM110A FERMT3 FLT1 FN1 FRMD4B FSTL3 GATA2 GSTO1 GTPBP2 GUK1 HEXIM2 ICAM2 IGF2 INPP5A IRS2 ITGA3 KCNA3 KISS1 KLF9 LEP LRP12 LRRC20 LRRC8B LY6G6F MADD MBTD1 MEF2D MFAP3 MIPOL1 MRS2 MXD1 MYLK MYZAP NBPF11 NCK2 NXPE4 OVCH1 P2RX1 P2RY1 PAPPA PAPPA2 PCNT PCYT1B PDE3A PDE4D PEAR1 PHTF2 PLCH1 PNKD PRG2 PSD3 PSG1 PSG2 PSG3 PSG9 RAB30 RHOBTB1 RUFY1 SLC2A3 SLC30A1 SLC8A3 SLFN14 SOCS6 SPSB1 STIM1 STON2 TAL1 TESC TESK2 TFPI2 TGFB1 TGM6 TLN1 TNFSF4 TRIM15 TRIM51G TRIM7 TROAP VANGL1 VGLL3 XPNPEP1 ZNF267 ZNF792
Column: CTM2-12-e987-s003.xlsx-mRNA-Trimester1_vs_control-Table_S4_The_differentially_abundant_cfRNAs_between_non-pregnant_and_pregnant_women
Caption: non‐pregnant women, and a group of mRNA, lncRNA and miRNA genes were identified (Table **S4**)  Supp. Table S4 Information  Click here for additional data file

Genes (195): ABCC3 ACVR1B ADAM12 ADAM9 ADGRL3 ADORA2B AHR AKIRIN2 ALOX12 ANKRD33B APOA1 AQP10 ARHGAP21 ARHGAP6 ATP2A1 B3GNT2 BAMBI BBC3 BCL2A1 BLTP3A C2orf72 CAPN6 CASP3 CCDC71L CCN2 CCNG1 CD69 CDKN2AIP CENPF CENPK CERS2 CFHR2 CGA CHAMP1 CLEC1B CLIC1 CMTM5 CNNM2 CNST CSH1 CSH2 CXCL8 CYB5R1 CYP19A1 DAB2 DENND2C DTNBP1 E2F3 EGLN3 ELF1 ERMAP ERO1B ESAM ETNPPL FABP2 FAM110A FAM110B FAM217B FLACC1 FNBP1L FRMD4B GABRP GAS6 GATA2 GFUS GLI4 GNAQ GP1BA GRIN3A GTPBP2 GUCY1A1 GUK1 GYPC H2AC13 H3C14 H3C15 HAND1 HEXIM2 HHEX HNRNPLL HSD3B1 HYAL4 ICAM2 IFRD1 IL6ST INHBA INPP5A ITPRID2 KCNA3 KISS1 KLF9 KLHL5 KLRC1 LAPTM4B LAT LGALSL LRP12 LRRC8B MAD2L1BP MADD MAPDA MAPK6 MATN3 MBL2 MBTD1 MEF2D MEX3B MIPOL1 MMP8 MPIG6B MTMR10 MYCN MYLK MYO18A MYZAP NBPF11 NLRP4 NPHS1 NUDT13 P2RY1 PAPPA PAQR4 PCNT PCSK6 PDE3A PDE4D PDGFA PDK1 PEAR1 PEG10 PELI2 PLCH1 PLEKHF2 PPP6R1 PROSER2 PSD3 PSG2 PSG3 PSG5 PSG9 PTGS2 RAB30 RBP4 RBPMS2 RCHY1 RECQL5 RHOBTB1 RMC1 RNF103 RNF122 RUFY1 S100P SAT1 SAV1 SEC14L6 SERPINE1 SERPINE2 SGMS1 SLC2A3 SLC30A1 SLC8A3 SLFN14 SOCS6 SPSB1 STARD9 STON1 STON2 SUCNR1 SUMF2 SVEP1 SYTL4 TAL1 TESC TFPI2 TGFB1 TGM6 TLN1 TMEM156 TMEM40 TMEM64 TNFSF4 TRIM24 TSGA13 TSPAN9 TUBA8 TUBGCP4 UBAP2 UBXN6 VANGL1 VGLL3 XPNPEP1 ZNF213 ZNF267 ZNF792 ZSCAN29
Column: CTM2-12-e987-s003.xlsx-mRNA-Trimester2_vs_control-gene_id
Caption: non‐pregnant women, and a group of mRNA, lncRNA and miRNA genes were identified (Table **S4**)  Supp. Table S4 Information  Click here for additional data file

Genes (358): ABCC1 ABCC3 ABCC4 ABHD16A ABHD4 ACVR1 ACVR1B ADAM12 ADAM9 ADORA2B AFAP1 AGPAT1 AHR AKIRIN2 ALOX12 AMIGO2 ANKRD33B ANO6 AQP10 ARF4 ARHGAP18 ARHGAP21 ARHGAP32 ARHGAP6 ARID1A ARID3B ART5 ASAP2 ASCC2 ATOSB ATP1B1 ATP5MC1 ATP6V0C ATP9A AVPR1A BAMBI BBC3 BCL11A BCOR BDNF BIN2 BLTP3A BMP6 BRD3 BTK C19orf44 C1orf116 CALHM5 CAPN6 CARM1 CASP3 CBFA2T3 CCDC18 CCDC71L CCNG1 CCSAP CD177 CD69 CDK5R2 CDKN1A CDKN2AIP CENPT CEP170 CERS2 CFHR1 CFL2 CGA CGRRF1 CLCN3 CLEC1B CLIC1 CMIP CMTM2 CMTM5 CNNM2 CNST CPEB2 CPOX CRH CSH1 CSH2 CSRNP1 CTNS CTR9 CYB5R1 CYP19A1 DAAM1 DAB2 DDX10 DDX19A DENND2C DENND4C DGKG DLST DSE DUSP1 E2F3 EGF EGLN3 EHD3 ELF1 ESAM ETV6 FABP6 FAM110A FAM117A FAM81B FBXO7 FERMT3 FILIP1L FLACC1 FNBP1L FOS FRMD4B FSTL3 GATA2 GCNT1 GFI1B GK GNA13 GNAQ GP1BA GP5 GP6 GRK5 GSPT1 GSTO1 GTPBP2 GUCY1A1 GUCY1B1 GUK1 GYPC H3C14 H3C15 H3C4 HBA1 HBA2 HDAC5 HEXIM1 HEXIM2 HNRNPLL HSD3B1 HYAL4 HYDIN ICAM2 IFNGR1 IFRD1 IGF2 IL6ST INAFM2 INKA1 INPP5A IRAK2 IRS2 ITGA6 ITGB3 ITGB5 ITPRID2 JARID2 JMJD1C KCNA3 KCND3 KCTD20 KDELR1 KDM3A KIF20B KISS1 KLF9 KLHL5 KMT2C KRT7 LANCL3 LAPTM4B LARP1B LAT LBX2 LDLRAP1 LGALSL LIMS4 LMNA LRP12 LRRC8B LY6G6F MADD MAFG MAML3 MAP3K5 MAPK6 MATN3 MAX MBNL3 MBOAT2 MBTD1 MC1R MCTP1 MED25 MEF2D MEX3B MINK1 MITF MOB3C MPIG6B MRS2 MXD1 MYCN MYCT1 MYLK MYZAP NCAPG NCK2 NDST1 NDUFV2 NFIL3 NLK NLRC3 OLFM4 OR2V2 P2RX1 P2RY1 PANX1 PAPPA PAPPA2 PARD3 PCNT PCSK6 PCYT1B PDE3A PDE4D PDGFA PDGFB PDK1 PEAR1 PEG10 PELI2 PGD PHTF2 PIK3CB PITPNM2 PLCH1 PLD5 PLEKHF2 PLXNB3 PNKD POLE2 PPP6R1 PRKCA PRKCD PROSER2 PSD3 PSG1 PSG3 PSG5 PTGS1 PTGS2 PTPN18 PTPRJ PWWP2A PYGL PZP RAB30 RAB32 RANBP10 RAP2B RBM14-RBM4 RBP4 RCHY1 RECQL5 RHBDL2 RHOBTB1 RHOU RIPOR3 RNF103 RNF122 ROCK2 RPIA RUFY1 S100A8 SAT1 SAV1 SCAMP4 SDC4 SEC14L5 SEC14L6 SEMA7A SENP1 SERF2 SERPINE1 SERTAD3 SKA3 SKIL SLC25A39 SLC2A3 SLC30A1 SLC37A1 SLC38A2 SLC44A1 SLC8A3 SLFN14 SMOX SOCS6 SPINT2 SPOCD1 SPSB1 STIM1 STON1 STON2 STX11 STX1A SUCNR1 SVEP1 SWT1 TAL1 TARS3 TBC1D8B TESC TFPI2 TGFB1 THBS1 THUMPD1 TJP2 TLN1 TMEM107 TMEM140 TMEM164 TMEM40 TMEM64 TNFSF13B TNFSF4 TNIK TNPO2 TRIM24 TRIM40 TRIP10 TSPAN18 TSPAN33 TSPAN9 TUBA1C TUBA4A TUBA8 TUBGCP4 TXNL4B UBAP2 UBXN6 USP13 VANGL1 VEGFC VGLL3 VRK1 VTN XPNPEP1 ZBTB34 ZC3H12C ZNF24 ZNF267 ZNF778 ZNF792 ZSCAN29 ZZEF1
Column: CTM2-12-e987-s003.xlsx-mRNA-Trimester3_vs_control-gene_id
Caption: non‐pregnant women, and a group of mRNA, lncRNA and miRNA genes were identified (Table **S4**)  Supp. Table S4 Information  Click here for additional data file

Genes (619): A2M ABCB10 ABCB4 ABCG2 ABHD11 ACKR1 ACTA2 ADGRG5 ADGRL3 ADH1B ADIPOR1 ADORA3 AHSG AHSP AK9 AKAP19 AKR1C1 ALAS2 ALB ALK AMBP ANK1 ANKDD1A ANKRD36 ANKRD55 ANO2 ANXA2R AP1S2 APC2 APLNR APOC1 APOLD1 ARL4A ARL6IP1 ATP6V0C ATP9B B3GAT1 BBOF1 BCL2L1 BCL6B BEND2 BIVM-ERCC5 BLK BLVRB BNIP3L BPGM BSG C12orf57 C1S C1orf162 C20orf203 C8A C8B C9orf40 C9orf78 CA1 CA2 CACNG2 CADM3 CALCRL CALHM5 CAPRIN2 CARM1 CAVIN2 CC2D1B CCDC18 CCDC66 CCL14 CCL20 CD19 CD1D CD2 CD226 CD247 CD27 CD28 CD36 CD3D CD3E CD5 CD52 CD6 CD70 CD72 CD79A CD79B CD8A CDC34 CDH22 CDH5 CDK5R2 CENPK CFAP54 CHFR CHPT1 CHRDL1 CHRNA7 CHST2 CHST5 CISD2 CLC CLDN14 CLDN3 CLEC1B CLEC3B CLIC2 CLU CMKLR1 CMTM5 COL10A1 COL24A1 COL6A3 COX7B CPB1 CPED1 CPNE5 CPT1A CR1L CREG1 CRPPA CRTAC1 CSH2 CT45A7 CX3CR1 CXCL5 CXCL9 CYP3A43 DCAF12 DCUN1D1 DDR2 DDTL DENND4A DEPDC5 DGKK DMTN DNAJC10 DNAJC6 DNM3 DNMT1 DNTTIP2 DOCK10 DOK2 DPM2 DRC12 DTHD1 DYRK3 DYTN E2F1 E2F2 EBF1 EBF3 EGFL7 EIF1B EIF2AK1 ELN EMC3 ENKUR EOMES EPB41 EPB42 ERAP1 ERFE ERG ERMAP ETFB ETS1 F13A1 F9 FAAP24 FABP4 FAM117A FAM241A FAM78A FAXDC2 FBXO7 FCER1A FCRL1 FCRL2 FCRL3 FDXR FECH FGF2 FGF5 FGFBP2 FIGNL1 FKBP8 FLACC1 FOLR2 FOXD2 FOXO3 FOXO4 FRMD3 FSBP FUT1 FXYD6 FXYD7 GABRA4 GATA1 GCSAM GDPD1 GGT5 GID4 GIMAP1 GIMAP5 GIMAP6 GIMAP7 GIPC3 GLI4 GLRX5 GNAZ GNG11 GNLY GNRH1 GOLGA8A GOLGA8N GP1BA GP1BB GP5 GP9 GPHRA GPR146 GPX1 GRAP GRAP2 GRIN2B GSPT1 GSS GTSF1 GUK1 GYPA GYPB GYPC GYPE GZMA GZMH H2AC11 H2AX H3C10 H3C14 H3C15 H4C14 HBA1 HBA2 HBB HBD HBE1 HBG1 HBG2 HBM HBQ1 HBZ HDDC3 HEMGN HES3 HLA-DOA HMCN1 HMGCLL1 HOXC10 HPR HPX HRNR HSD11B1L HSPA8 HSPB9 HYAL1 ICAM2 IFIT1B IGFBP1 IGSF9B IL2RB IL33 IRF8 ISCA1 ITGA2B ITGB3 ITIH1 ITIH2 ITK ITM2A JAM3 JAZF1 JCHAIN KAT2B KCNA3 KCTD12 KIF20B KIF2A KLF1 KLHL33 KLRB1 KLRC1 KLRC4 KLRF1 KLRK1 KNL1 KPLCE KRTAP16-1 LAMA4 LAT LBH LBX2 LCK LCLAT1 LDB2 LEF1 LEPR LEPROTL1 LILRA4 LIMS1 LMOD1 LNPK LRP12 LTBP1 LY6G6F LY86 LY9 LYL1 MAMLD1 MAP1A MAP3K7CL MAP4K1 MAT1A MATK MBNL1 MBNL3 MBOAT2 MCMDC2 MCUB MESD MFAP3L MFSD1 MFSD2B MGAT4A MGP MINPP1 MKRN1 MMAB MMD MMP17 MMRN1 MORC3 MORC4 MPIG6B MPL MPP1 MRAS MRC2 MS4A1 MS4A7 MT-ATP6 MT-CO2 MT-ND1 MT-ND2 MT-ND3 MT-ND4 MT-ND4L MT-ND5 MT-ND6 MXI1 MYBL1 MYCT1 MYH11 MYL1 MYL4 NCAPG NEIL3 NEK2 NEXN NFS1 NKG7 NLRP8 NOVA2 NPIPB2 NPRL3 NRGN NRSN1 NSUN3 NT5C3A NT5M NUP155 NUSAP1 OGN OPA1 OR10G4 OR2B6 OR2L2 OR2T12 OR2T33 OR2W3 ORC3 ORC4 ORMDL1 OST4 P2RX5 P2RY12 PARP15 PAX5 PCED1B PCF11 PDE5A PDGFRB PDZD4 PEAR1 PF4 PF4V1 PGRMC1 PIGQ PILRB PIP4K2A PKHD1L1 PLBD2 PLD5 PLEKHH2 PLVAP POC1B POLE2 POLL PPBP PPP2R5B PPP6R1 PREX2 PRF1 PRG4 PRKAR2B PROK1 PSMF1 PTCRA PTGDR PTGER2 PTGS1 PTPRA PTPRB PTPRCAP PTPRO PUS3 QSOX2 RAB2B RAD51 RAMP2 RAMP3 RANBP10 RAP1B RASA3 RASGRP1 RBL1 RBM38 RCL1 RECQL5 RGS10 RGS18 RGS6 RHAG RHBDD1 RHD RIOK3 RIPOR3 RNF10 RNF11 RNF182 RPH3A RPIA RPS6KB1 RSU1 RUNDC3A S1PR1 SAMD3 SEC62 SELENBP1 SELP SEMA3G SERPINC1 SFRP4 SGO1 SH2B1 SH2D1A SH2D1B SH2D2A SHISA7 SHISA9 SHLD1 SIAH2 SIRT2 SIT1 SKA3 SKOR2 SLA2 SLAMF6 SLC14A1 SLC18B1 SLC22A16 SLC25A39 SLC32A1 SLC38A5 SLC48A1 SLC4A1 SLC5A4 SLC8A3 SLC9A4 SLC9A9 SLFN14 SLFN5 SNCA SNRPA SNX15 SOX17 SOX18 SPARCL1 SPC25 SPDYC SPMAP2L SPOCK2 SPPL3 SPTA1 SPTB ST6GALNAC4 STARD10 STARD9 STMP1 STOM STRADB SULF1 SULT1B1 SUSD1 SWT1 SYNPO TAL1 TANGO2 TBC1D31 TBCEL TBX21 TCAF2 TCF7 TCL1A TDP1 TDRD12 TENT5C TESC TESK2 TESPA1 TFDP1 TFR2 TFRC TGFBRAP1 TIGIT TIMM8A TLCD4 TMCC2 TMEM100 TMEM107 TMEM138 TMEM158 TMEM204 TMEM39B TMEM63B TMOD1 TMPRSS7 TMPRSS9 TMT1A TNFSF4 TNNI3 TNPO2 TNS1 TPTE TRAF5 TRAK2 TRAT1 TREML1 TRIM10 TRIM58 TRIM7 TROAP TRPC6 TSPAN5 TTC23 TTN TUBA8 TUBB1 TUBGCP2 TXNDC5 UBAP2 UBASH3A UBB UBE2O UBXN6 UCP2 UCP3 UGT2B10 USP12 USP13 UXS1 VCAM1 VCF1 VCL VIPR2 VPREB3 VRK1 VWCE WNK4 XCL2 XIRP2 XK XKR9 YBX3 YIPF6 ZAP70 ZC3H10 ZCCHC4 ZER1 ZFP2 ZKSCAN3 ZMYND10 ZNF175 ZNF180 ZNF521 ZNF549 ZNF683 ZNF738 ZNF831 ZSWIM1
Column: CTM2-12-e987-s008.xlsx-Plasma-Table_S5_Differentially_abundant_gene_analysis_of_different_RNA_biotypes_among_biofluids
Caption: Next, we identified differentially abundant genes among these body fluids (Table **S5**)  Supp. Table S5 Information  Click here for additional data file

Genes (1870): A3GALT2 ABCA1 ABCA2 ABCA7 ABCC5 ABCD1 ABCG1 ABHD13 ABHD16A ABHD2 ABHD3 ABHD5 ABR ABTB1 ACAP1 ACAP2 ACIN1 ACOD1 ACOT6 ACOT9 ACSL1 ACSL4 ACTB ACTN1 ACTR3 ADAM10 ADAM17 ADAM8 ADAMDEC1 ADAMTSL4 ADAP1 ADAR ADCY4 ADCY7 ADGRE2 ADGRE3 ADGRE5 ADGRG3 ADGRG4 ADM ADPGK AFF2 AGAP2 AGAP4 AGER AGO4 AGTPBP1 AGTRAP AHCTF1 AIF1 AIM2 AKAP13 AKAP17A AKIRIN2 AKNA ALDH8A1 ALG1L2 ALOX5 ALOX5AP ALPK1 ALPL AMPD2 AMY1A ANKRD11 ANKRD13A ANKRD13D ANKRD44 ANTXR2 ANXA11 AOAH AOC2 AOC3 AP5B1 AP5Z1 APAF1 APBA3 APBB1IP APBB3 APC APLP2 APMAP APOBEC3A APOBEC3B APOBR APOL2 APOL6 AQP9 ARAP1 ARAP3 AREG AREL1 ARGLU1 ARHGAP15 ARHGAP25 ARHGAP26 ARHGAP27 ARHGAP30 ARHGAP4 ARHGAP45 ARHGAP9 ARHGDIB ARHGEF1 ARHGEF2 ARHGEF40 ARHGEF6 ARID3B ARID4A ARID4B ARID5A ARL5B ARL8A ARMH2 ARPC1B ARPC2 ARPC4 ARPC4-TTLL3 ARRB2 ARSA ASAP1 ASF1B ASMT ASPH ASPRV1 ASTL ATF6 ATF6B ATG16L2 ATG2A ATG3 ATG7 ATP11A ATP13A3 ATP2A1 ATP2A3 ATP2B1 ATP6AP1 ATP6V0B ATP6V0D1 ATP6V1B2 ATP6V1G2 ATP7A ATXN7 AUP1 AVIL B3GNT5 B3GNT8 B4GALT5 B9D2 BACH1 BAIAP3 BANP BATF BATF2 BAZ1A BAZ2A BAZ2B BCAP31 BCAS3 BCL2A1 BCL3 BCL6 BCORL1 BEST1 BHLHE40 BID BIN2 BIN3 BLTP1 BMAL1 BOD1L1 BPI BPIFA2 BPIFB1 BPIFB2 BRAT1 BRD4 BRWD3 BST1 BST2 BTBD19 BTG2 BTN2A1 BTN2A2 BTN3A1 BTN3A2 BTNL8 C10orf105 C11orf21 C16orf54 C17orf107 C19orf38 C1GALT1C1 C1RL C2CD2L C2CD3 C4BPA C5AR1 C6orf58 C9orf72 CA4 CACNA1E CALCOCO1 CALHM6 CAMK1G CAMK2G CAMKK1 CAMP CAMTA2 CANT1 CAP1 CARD16 CARD8 CARS1 CASC3 CASP1 CASP4 CASP5 CASP9 CASS4 CBFA2T3 CBL CBX4 CBX7 CC2D2B CCDC13 CCDC194 CCDC47 CCDC71L CCDC73 CCDC88B CCDC9 CCL2 CCL3 CCL3L1 CCL3L3 CCL4 CCL4L1 CCL4L2 CCL8 CCM2 CCN2 CCNH CCNJL CCNL1 CCNL2 CCR1 CCR3 CCRL2 CD14 CD1E CD274 CD2BP2 CD300A CD300C CD300E CD300LF CD37 CD44 CD46 CD48 CD53 CD55 CD58 CD69 CD7 CD80 CD82 CD83 CD86 CD93 CDA CDC123 CDC14C CDC42EP2 CDC42EP3 CDC42SE1 CDC50A CDH23 CDH4 CDIPT CDK11A CDK11B CDK5RAP3 CDKN1A CDKN2D CDS2 CEACAM1 CEACAM21 CEACAM3 CEACAM4 CEBPB CEBPD CEBPE CELF2 CENATAC CEP170 CEP63 CFAP119 CFAP45 CFAP58 CFAP92 CFD CFL1 CFLAR CFP CHD1 CHD2 CHI3L1 CHIC2 CHIT1 CHKB CHMP2A CHPF2 CHRNE CHST11 CHST15 CHST7 CHSY1 CIC CIMAP1B CIRSR CISH CKLF CKLF-CMTM1 CLASRP CLCA4 CLCN7 CLEC12B CLEC1A CLEC2B CLEC4A CLEC4D CLEC4E CLEC5A CLEC7A CLEC9A CLIC1 CLIP3 CLK1 CLSTN3 CMPK2 CMTM1 CMTM2 CMTM6 CMTR1 CNN2 CNNM3 CNOT3 CNPY3 CNTNAP3 CNTNAP3B COL18A1 COP1 COQ10B CORIN CORO1A CORO7 COTL1 COXFA4L3 CPD CPEB4 CPLX2 CPNE1 CPNE2 CPPED1 CPQ CPSF7 CPT1B CR1 CREB5 CREBBP CREBRF CRISPLD2 CRTC2 CSAD CSF1 CSF2RA CSF2RB CSF3 CSF3R CSGALNACT2 CSK CSNK1D CSNK1G2 CSRNP1 CST1 CST2 CST4 CST5 CTDP1 CTRL CTSC CTSD CTSS CTSZ CWC25 CXCL1 CXCL13 CXCL16 CXCL2 CXCL6 CXCL8 CXCR1 CXCR2 CXCR4 CYB5R4 CYBA CYBC1 CYLD CYP11A1 CYP27A1 CYP2D6 CYP2D7 CYP4F3 CYRIA CYRIB CYSLTR1 CYSTM1 CYTH1 CYTH4 CYTIP DBNL DCAF15 DCAF4L1 DCUN1D3 DDIT3 DDX21 DDX3X DDX5 DDX60 DDX60L DEDD2 DEF6 DEF8 DEFA1 DEFA1B DEFA3 DEFA4 DEFB4A DENND1A DENND1C DENND3 DENND4B DENND5A DGAT2 DGCR2 DGKG DGKZ DGLUCY DHRS12 DHRS13 DHRS9 DHRSX DHX34 DHX58 DHX8 DICER1 DIP2B DISC1 DMBT1 DMRTC2 DMXL2 DNAAF11 DNAH1 DNAJB12 DNM2 DNTTIP1 DOCK11 DOCK2 DOCK4 DOCK5 DOCK8 DOK1 DOK3 DPEP3 DRAM1 DRAP1 DSE DTX3L DUOX1 DUSP1 DUSP2 DUSP6 DYSF E2F3 E2F4 EBLN2 ECE1 EDEM1 EDEM2 EFCAB8 EFHD2 EGLN1 EGR1 EGR2 EGR3 EHBP1L1 EHD1 EIF4A3 ELANE ELAPOR1 ELF2 ELF4 ELL ELMO1 EMILIN2 ENTPD1 ENTPD4 EP300 EPHB1 EPS15L1 EPSTI1 ERF ERI1 ERICH1 ERN1 ERO1B ERP44 ERV3-1 ETDC ETS2 ETV6 ETV7 EVI2A EVI2B EXOC3L1 EXT1 EXTL3 EZH1 F2RL1 F5 FAM131A FAM133B FAM153A FAM193A FAM193B FAM209A FAM241B FAM25G FAM53C FAM8A1 FANCA FAR2 FAS FBRS FBXL5 FBXO39 FCAR FCER1G FCGR1A FCGR2A FCGR2B FCGR2C FCGR3A FCGR3B FCGRT FCHSD1 FCHSD2 FDCSP FERMT3 FES FFAR2 FFAR3 FGD3 FGL2 FGR FHIP1B FHL3 FHOD1 FKBP15 FLOT1 FLOT2 FMNL1 FNBP1 FNDC3B FNIP1 FOLR3 FOS FOSB FOSL2 FPR1 FPR2 FPR3 FRAT1 FRAT2 FRG2B FRY FTH1 FURIN FUS FUT7 FYB1 G0S2 G6PD GAA GAB2 GABBR1 GABRR2 GADD45B GAK GALC GALNS GAS7 GATAD2A GATAD2B GBA1 GBP1 GBP2 GBP5 GCA GDI1 GDPD3 GGA3 GIGYF1 GIT2 GJB2 GK GLA GLG1 GLIPR1 GLIPR2 GLT1D1 GMFG GMIP GMPR2 GNA13 GNAI2 GNAI3 GNB2 GNB4 GOLGA6L7 GPC2 GPCPD1 GPR107 GPR108 GPR132 GPR141 GPR155 GPR162 GPR183 GPR19 GPR21 GPR27 GPR42 GPR52 GPR65 GPR84 GPSM3 GRAMD1A GRB2 GRIN3B GRIPAP1 GRK2 GRK6 GRN GSDMD GTPBP1 GZF1 H2AC19 H2BC18 H3-3B H4C15 HAL HAPSTR1 HAS1 HAS2 HAUS4 HBEGF HCAR2 HCAR3 HCK HCLS1 HDAC10 HDAC4 HDAC5 HDAC7 HELZ2 HERC3 HERC5 HES4 HGS HIP1 HK3 HLA-A HLA-B HLA-C HLA-DPA1 HLA-DQA2 HLA-DRB1 HLA-DRB5 HLA-E HLA-F HLA-G HLX HM13 HMGB2 HORMAD1 HPCAL1 HRH2 HS3ST1 HSD11B1 HSD17B11 HSH2D HSPA1A HSPA1B HSPA5 HSPA6 HSPBAP1 HTN1 HTN3 HTRA2 HVCN1 HYCC2 ICAM1 ICAM3 IDO1 IDO2 IDS IER2 IER3 IER5 IFI16 IFI30 IFI35 IFI44 IFI44L IFI6 IFIH1 IFIT1 IFIT2 IFIT3 IFIT5 IFITM1 IFITM2 IFITM3 IFNAR1 IFNGR1 IFNGR2 IFRD1 IFT81 IGF1R IGF2R IGFLR1 IGSF6 IKBIP IKBKB IKBKG IL10RA IL10RB IL13RA1 IL16 IL17RA IL18R1 IL18RAP IL19 IL1A IL1B IL1R2 IL1RAP IL1RN IL20 IL27 IL2RG IL36G IL3RA IL4I1 IL4R IL6 IL6R IL9R IMPDH1 INAFM1 INKA2 INPP5D INPP5K INSL3 INSL6 INTS3 INTS6 IP6K1 IPCEF1 IPMK IQCE IQGAP1 IQSEC1 IRAG1 IRAG2 IRAK3 IRF1 IRF2 IRF3 IRF7 IRF9 ISG15 ISG20 ISL2 ITGA5 ITGAD ITGAL ITGAM ITGAX ITGB2 ITM2B ITPK1 ITPR2 ITPRIP ITSN2 IVNS1ABP JAK1 JAK3 JAML JARID2 JDP2 JMJD1C JMJD6 JOSD1 JPT1 JUNB KAT6A KAT8 KATNBL1 KBTBD2 KCND1 KCNE1 KCNH3 KCNJ15 KCNJ2 KCNK2 KCNK7 KCNQ1 KDM2A KDM4B KDM5A KDM5C KDM6B KIAA0040 KIAA0319 KIAA0319L KIAA0513 KIAA0825 KIDINS220 KIF21B KISS1R KLC1 KLF16 KLF2 KLF7 KLHL2 KLHL21 KMT2B KMT2C KMT2D KPNB1 KRTAP9-4 LACRT LAG3 LAMC2 LAMP1 LAMP2 LAMTOR4 LAPTM5 LAT2 LBR LCN1 LCP1 LCP2 LEMD2 LENG8 LFNG LGALS9 LILRA1 LILRA2 LILRA5 LILRA6 LILRB2 LILRB3 LILRB4 LIMD2 LIMK1 LIMK2 LIN7A LINGO3 LIPN LITAF LMAN2 LMF2 LMNB1 LMTK1 LOXHD1 LOXL3 LPAR2 LPCAT1 LPCAT2 LPCAT3 LPIN2 LRCH4 LRFN1 LRG1 LRP10 LRRC4 LRRFIP1 LRRK1 LRRK2 LRWD1 LSMEM1 LSP1 LST1 LTB LTB4R LTBR LTF LY6E LY75 LY75-CD302 LY96 LYN LYST MAEA MAK MAML1 MAN2A2 MAN2B1 MANBA MAP1LC3B2 MAP3K11 MAP3K3 MAP3K8 MAP4K4 MAP7D1 MAPK14 MAPKAPK2 MARK2 MAST3 MAU2 MBD6 MBOAT1 MBOAT7 MBP MCEMP1 MCL1 MCTP1 MCTP2 MED12 MED13L MED16 MED25 MEF2B MEF2D MEFV MEGF6 MEGF9 METTL21A MGAM MGAM2 MGAT1 MGAT5 MGRN1 MICAL1 MICB MID1IP1 MIDN MINDY1 MKNK1 MKNK2 MLKL MME MMP12 MMP19 MMP25 MMP8 MMP9 MNDA MNT MOB3A MOB3C MOSPD2 MOV10 MPO MPZ MPZL3 MRC1 MRGPRX3 MRPS12 MRTFA MSL1 MSL3 MSN MSRB1 MTCL2 MTF1 MTMR14 MTMR3 MUC19 MUC5B MUC7 MUSTN1 MVP MX1 MX2 MXD1 MXD3 MYADM MYBPC3 MYBPH MYD88 MYH1 MYH9 MYLIP MYO15B MYO1F MYO1G MYO9B N4BP1 NABP1 NACC2 NADK NADSYN1 NAGK NAIP NAMPT NARF NBEAL2 NBPF10 NBPF11 NBPF14 NBPF8 NBPF9 NCAPH2 NCF1 NCF2 NCF4 NCLN NCOA1 NCSTN NDE1 NDEL1 NDOR1 NDST2 NFAM1 NFAT5 NFE2L2 NFIL3 NFKB1 NFKB2 NFKBIA NFKBID NFKBIE NFKBIZ NFYA NFYC NHLH1 NHS NHSL2 NIBAN1 NICOL1 NINJ1 NIPBL NKX6-3 NLGN3 NLRC4 NLRC5 NLRP1 NLRP12 NLRP3 NLRP6 NME8 NMI NOD2 NOTCH1 NOTCH2 NOTCH2NLA NOXRED1 NPEPL1 NPIPB13 NPIPB3 NPIPB9 NPL NR1H2 NR4A2 NR4A3 NRBF2 NRDC NSFL1C NT5DC4 NTNG2 NTSR1 NUAK2 NUB1 NUCB1 NUMB NUP214 NUP98 NXF1 NXT1 NYX OAS1 OAS2 OAS3 OASL OAZ2 ODAM OGA OGFR OGFRL1 OLFM4 OPRL1 OPRM1 OPRPN OR1D2 OR2AP1 OR51D1 OR52K1 OR52K2 OS9 OSBPL11 OSBPL2 OSBPL8 OSCAR OSM OSTF1 OTOF OTUD5 P2RX1 P2RY10 P2RY13 P2RY14 PABPC1L PACS1 PACSIN2 PADI2 PAF1 PAG1 PAK1 PAK2 PAMR1 PAN3 PANK4 PANX2 PAQR6 PARP10 PARP12 PARP14 PARP8 PARP9 PARVG PATL1 PATL2 PBX2 PBXIP1 PCNX1 PCNX3 PCOLCE2 PDCD1LG2 PDE1B PDE3B PDE4B PDLIM2 PDLIM7 PEAK3 PELI1 PELI2 PFKFB3 PFKFB4 PFN1 PGAP6 PGD PGGHG PGK1 PGLYRP1 PGPEP1L PGS1 PHACTR1 PHC2 PHF1 PHF11 PHF12 PHF20L1 PHF21A PHTF1 PHYKPL PI4KA PICALM PIGB PIGG PIGX PIK3AP1 PIK3CD PIK3CG PIK3R5 PIK3R6 PILRA PIM2 PIM3 PIP PISD PITPNM1 PKN2 PLAT PLAU PLAUR PLB1 PLBD1 PLCB2 PLCG2 PLEK PLEKHG3 PLEKHM1 PLEKHM2 PLEKHO1 PLEKHO2 PLGLB2 PLIN4 PLK3 PLOD1 PLPPR2 PLSCR1 PLSCR2 PLXNC1 PMAIP1 PML PNISR PNKP PNPLA6 PNPLA8 PNRC1 POLA2 POLD1 POR POU2AF1 PPCDC PPIF PPM1M PPP1R10 PPP1R12A PPP1R12B PPP1R12C PPP1R15A PPP1R15B PPP1R18 PPP1R3B PPP1R9B PPP4C PPP4R1 PPT1 PPTC7 PRAF2 PRAM1 PRB1 PRB2 PRB3 PRB4 PRCP PRELID1 PREX1 PRH1 PRH2 PRKACA PRKCD PRKD2 PRKDC PRKX PRMT2IP PROK2 PRR14 PRR33 PRR4 PRR7 PRRC2A PRRC2C PRTN3 PSAP PSD4 PSEN1 PSG6 PSMB10 PSMB8 PSMB9 PSME1 PSME3IP1 PSTPIP1 PTAFR PTEN PTGS2 PTK2B PTP4A3 PTPN6 PTPRC PTPRE PTPRJ PTTG2 PTX3 PXN PXT1 PYCARD PYGL PYGM QKI QPCT QTGAL RAB24 RAB35 RAB37 RAB43 RAB4B RAB8A RAC2 RAD9A RAF1 RALY RAMACL RANBP1 RAP1GAP2 RAPGEF1 RAPGEF2 RARA RASA2 RASGRP2 RASGRP4 RASSF2 RASSF3 RASSF5 RBM25 RC3H1 RCN3 RCOR1 REC8 REL RELA RELB RELL1 RELT REM2 RESF1 RETN REXO1 RFX2 RGL2 RGL4 RGPD2 RGS1 RGS14 RGS19 RGS2 RHOB RHOG RHOH RICTOR RIGI RIMBP3C RIN3 RIPK1 RIPK3 RIPOR1 RIPOR2 RNASE3 RNASE6 RNASEL RNASET2 RNF122 RNF13 RNF130 RNF145 RNF149 RNF166 RNF167 RNF19B RNF213 RNF24 RNF31 RNF40 RNF44 RNPC3 ROPN1L RP2 RPGR RPGRIP1 RPL32 RPN1 RPS6KA1 RRP12 RSAD2 RSBN1L RSRP1 RTF2 RTKN2 RTN2 RTN3 RUBCNL RUFY4 RUNX2 RXFP1 RXRA S100A11 S100A7A S100A8 S100A9 S100Z S1PR4 SAFB SAMD14 SAMD8 SAMD9 SAMD9L SAMSN1 SAP25 SAP30BP SART1 SASH3 SAT1 SBNO2 SCAP SCARF1 SCLT1 SCML4 SCNM1 SCO2 SDCBP SDF2 SDF4 SDR16C5 SEC14L1 SEC16A SEC61A2 SECTM1 SEL1L SELL SELPLG SEMA4A SEMA4B SEMA4D SEMA6B SERINC1 SERPINA1 SERPINB1 SERPINB4 SERPINB9 SERPING1 SERTAD3 SETD1B SETX SF1 SF3B1 SFI1 SGK1 SGSH SH2B2 SH2B3 SH2D3C SH3BP1 SH3BP2 SH3KBP1 SHFL SHISA5 SHKBP1 SHOX2 SIGLEC1 SIGLEC14 SIGLEC5 SIGLEC7 SIGLEC9 SIK3 SIPA1 SIPA1L1 SIPA1L2 SIRPA SIRPB1 SIRPB2 SIRPD SIRT7 SKAP2 SKIC2 SLA SLAMF1 SLAMF8 SLC11A1 SLC12A4 SLC12A6 SLC12A8 SLC12A9 SLC13A1 SLC15A3 SLC15A4 SLC16A3 SLC16A6 SLC19A1 SLC1A3 SLC20A1 SLC22A1 SLC22A15 SLC22A4 SLC23A2 SLC25A19 SLC25A29 SLC25A44 SLC27A3 SLC2A3 SLC31A2 SLC35A2 SLC37A3 SLC38A10 SLC39A1 SLC41A2 SLC43A2 SLC44A2 SLC45A4 SLC66A2 SLC6A6 SLC71A1 SLC71A2 SLC8A1 SLC9A1 SLC9A8 SLCO3A1 SMAP2 SMARCD3 SMCHD1 SMG1 SMR3B SNAI1 SNAI3 SNN SNRK SNRNP70 SNX10 SNX11 SNX20 SNX27 SOCS1 SOCS3 SOD2 SORL1 SOWAHD SP100 SP110 SP140 SPACA6 SPACDR SPATA13 SPATA2L SPI1 SPINK7 SPINK9 SPRR2B SPRR2F SPRR2G SPTLC2 SRA1 SRF SRGAP2 SRGN SRPK1 SRPK2 SRPRA SRRM2 SRSF5 SSH2 SSTR3 ST20-MTHFS ST3GAL4 ST6GALNAC2 ST8SIA1 ST8SIA4 STARD3 STAT1 STAT2 STAT3 STAT5A STAT5B STAT6 STATH STEAP4 STIM2 STIMATE STK10 STK4 STK40 STRADA STX10 STX11 STX16 STX3 STX4 STXBP2 SULF2 SUMO4 SUN2 SUPT6H SUSD6 SYK SYNE2 SYNGR2 SYNJ1 SYTL3 SZT2 TACC3 TAF1 TAF11L10 TAF11L5 TAF11L7 TAF11L9 TAFA2 TAGAP TAGLN2 TALDO1 TANK TAP1 TAP2 TAPBP TAPBPL TASL TBC1D10B TBC1D10C TBC1D14 TBC1D22A TBC1D2B TBC1D3F TBKBP1 TBL1X TCIRG1 TCN1 TDRD7 TECPR1 TECPR2 TEKTIP1 TEP1 TEPSIN TET2 TET3 TFE3 TFEB TG TGFB1 TGFBR2 TGM1 TGM3 TGM6 TGOLN2 THBD THEMIS2 THOC5 TIGD1 TIGD3 TIMP1 TINF2 TIPE2 TKT TLE3 TLE4 TLN1 TLR1 TLR10 TLR2 TLR4 TLR5 TLR6 TLR8 TLR9 TM9SF1 TM9SF4 TMBIM4 TMBIM6 TMC5 TMCC3 TMCO6 TMEM120A TMEM123 TMEM127 TMEM131L TMEM140 TMEM154 TMEM164 TMEM175 TMEM184B TMEM185B TMEM234 TMEM255A TMEM259 TMEM260 TMEM272 TMEM273 TMEM71 TMEM81 TMEM88 TMEM91 TMOD2 TMPPE TMPRSS11A TMX4 TNF TNFAIP2 TNFAIP3 TNFAIP6 TNFRSF10B TNFRSF10C TNFRSF10D TNFRSF14 TNFRSF1A TNFRSF1B TNFRSF8 TNFSF10 TNFSF13 TNFSF13B TNFSF14 TNFSF8 TNIP3 TNK2 TNNI2 TNR TNRC18 TNRC6B TOR1B TPCN2 TPM3 TPR TPST1 TRABD TRAF1 TRAF3IP3 TRAFD1 TRANK1 TRAPPC12 TRAPPC14 TRAPPC9 TREM1 TREML2 TRERF1 TRIB1 TRIM21 TRIM22 TRIM25 TRIM38 TRIM5 TRIM69 TRIM9 TRIOBP TRPC4AP TRPM2 TRPV2 TSC2 TSC22D4 TSEN34 TSPAN2 TSPEAR TSPOAP1 TTLL3 TUBA1A TUBGCP6 TUT7 TWF2 TXNDC12 TXNIP TYK2 TYMP TYROBP U2AF1 U2AF1L4 UBA7 UBALD1 UBALD2 UBAP1 UBE2D1 UBE2L6 UBE4A UBN1 UBR2 UBR4 UIMC1 ULK1 UNC119 UNC13D UNC93B1 UPF1 USB1 USF1 USP15 USP32 USP36 USP4 UTP11 UTS2 UVSSA VAMP1 VASP VAV1 VCAN VCPKMT VDR VMO1 VMP1 VNN1 VNN2 VOPP1 VPS13B VPS37B VPS8 VPS9D1 VRK3 VSIG8 VSIR WARS1 WAS WASHC1 WASHC4 WBP2 WDFY2 WDFY3 WDFY4 WDR1 WDTC1 WIPF1 WLS WSB1 WWC3 WWP2 XAF1 XKR3 XKR7 XKR8 XPO6 YIPF3 YJU2B YPEL3 ZBP1 ZBTB18 ZBTB48 ZBTB7B ZC3H12A ZC3H18 ZC3H3 ZC3HAV1 ZCCHC2 ZDHHC17 ZDHHC18 ZEB2 ZFC3H1 ZFP36 ZFP36L1 ZFYVE16 ZFYVE27 ZMIZ1 ZMYND15 ZNF117 ZNF200 ZNF222 ZNF267 ZNF276 ZNF277 ZNF333 ZNF354B ZNF394 ZNF438 ZNF445 ZNF467 ZNF487 ZNF516 ZNF586 ZNF592 ZNF641 ZNF646 ZNF692 ZNF710 ZNF746 ZNF773 ZNF787 ZNF865 ZNFX1 ZSWIM6 ZSWIM8 ZYX ZZEF1
Column: CTM2-12-e987-s008.xlsx-Saliva-Saliva-mRNA-differentially_abundant_genes
Caption: Next, we identified differentially abundant genes among these body fluids (Table **S5**)  Supp. Table S5 Information  Click here for additional data file

Genes (678): AAMDC ABCA4 ABCF2 ABHD12 ABHD14A ABHD14A-ACY1 ABHD17B ABTB2 ACER2 ACMSD ACP7 ACSM2A ACSM2B ACSM6 ACY1 ADAMTS16 ADAMTS8 ADCY6 ADCY9 AGFG2 AGMAT AGXT AICDA AIF1L AJAP1 AKR1C3 AKR7A3 ALDH1L1 ALDH3A1 ALDH3B2 ANKFN1 ANKRD40CL ANKRD54 ANXA9 AP1B1 AP2A2 APCDD1L APOE APOM AQP2 AQP7 ARC ARHGAP23 ARHGAP39 ARHGEF10L ARMC9 ASPA ASPDH ASPG ASPNAT ASPSCR1 ATP10B ATP13A2 ATP6V1B1 ATP6V1G3 ATP8B1 AZIN2 BACE2 BBOX1 BCAS1 BCAT2 BCL7B BCR BHMT BHMT2 BICDL1 BICDL2 BMP3 BPHL BPNT1 BRWD1 C11orf91 C19orf44 C22orf39 C2CD4A C3orf80 C4orf54 C6orf132 CA12 CABLES1 CALB1 CALML5 CAMSAP3 CAPG CAPN1 CAPN13 CAPN5 CARD11 CASK CASP14 CASQ1 CASZ1 CAVIN4 CCDC148 CCDC27 CCR6 CDC42BPG CDH16 CEACAM5 CFAP68 CGNL1 CHAC1 CHGA CHRNA4 CIMAP2 CLCNKA CLCNKB CLDN10 CLEC18B CLN8 CLSPN CLTRN CLUH CMYA5 CNBD2 CNGB1 CNOT2 CNTNAP5 COA5 COA7 COL26A1 COL4A3 COL4A4 COL6A1 COLEC11 CPA4 CRACR2A CRB3 CRCT1 CRISP3 CRYBG2 CSDC2 CSNK1E CST6 CTSH CTXN1 CTXN3 CUBN CXCL14 CYB5D2 CYP17A1 CYP2B6 CYP4A22 CYP4F22 CYS1 CYSRT1 D2HGDH DAO DCLK3 DDX10 DEFB1 DEGS2 DENND2C DENND2D DHDH DHRS2 DHRS3 DHRS4 DHX37 DIO1 DKK1 DMGDH DNAAF1 DOK7 DPYD DSCAML1 DUOX2 DUOXA2 DUSP9 ECT2L EDN2 EFHD1 EHD4 EIF2B2 ELF3 EMX1 EMX2 ENGASE ENPP6 ENTREP2 EPB41L1 EPHA2 EPHX3 EPN3 ERBB2 ERBB4 ERO1A ESAM ESR2 ESRRB EVC EVPL EVPLL EXOSC5 F11 FAM151A FAM161A FAM161B FAM221B FAM222A FAM25C FBXL8 FBXO32 FCAMR FEM1A FGF1 FGF22 FGFR2 FHIP2B FHOD3 FIBIN FLG FOLR1 FOXO6 FOXQ1 FREM1 FRMPD1 FUT2 FUT6 FXN FXYD2 FXYD4 FYCO1 GABBR2 GAD1 GADD45A GALNT18 GALNT9 GATM GCAT GCGR GCN1 GFOD2 GGH GGT1 GGT6 GINM1 GLTP GLTPD2 GLYAT GLYATL1 GM2A GNE GOLGA6L22 GPAT3 GPHA2 GPR78 GPRC5C GPSM1 GPT GPX3 GRB7 GRHL3 GTF2IRD1 HAO2 HARBI1 HAS3 HDHD3 HILPDA HIP1R HMG20A HMGA1 HMOX1 HMX2 HNF1B HOGA1 HOXB2 HOXB5 HOXB6 HOXB7 HOXB8 HOXB9 HOXC9 HOXD3 HOXD4 HOXD9 HPD HR HRH3 HS3ST5 HS3ST6 HS6ST1 HSD11B2 HSPA12A HSPB1 IGDCC3 IKZF4 IL17RB INA INF2 INPP5J ISM1 ISOC2 ITPRIPL2 JRK KALRN KANSL2 KAZN KCND2 KCNF1 KCNJ1 KCNJ16 KCNS3 KCP KCTD19 KDM5B KIAA1958 KIF1C KLHDC7A KLHL3 KLK10 KLK11 KLK12 KLK14 KNG1 KPRP KRABD3 KRT2 KRT33B KRT7 KRT76 KSR2 L1CAM LAD1 LARGE1 LARP6 LCE3A LCE3D LCE3E LDHD LHX1 LIAS LIN28B LIPE LMO4 LOC102724652 LPIN1 LRIT3 LRP2 LRP2BP LRTM2 LSM8 LY6K LYG1 MAB21L4 MACO1 MAGEB10 MAL MALL MAP4 MAPKBP1 MAST4 MCCD1 MCM3 MCRIP2 MEAK7 MED18 METTL2A MICOS13 MIEF2 MIOX MLST8 MMACHC MMP21 MMP24 MMP7 MMRN2 MOCS1 MOG MPI MPP2 MPRIP MPV17 MREG MRPL38 MT1G MTRFR MUC20 MUC21 MYBBP1A MYCL MYH8 MYO1C MYOM2 MYOZ3 MYPN MYZAP NAIF1 NAT8 NCCRP1 NCMAP NDRG4 NDUFA9 NDUFB11 NEU4 NEURL3 NHLRC4 NIPAL4 NLRP2 NOM1 NOP14 NOTUM NPM2 NR1D1 NR1I3 NRTN NSG2 NSMF NT5C3B NTN4 NUDC ODAD1 OGDHL OR2A5 OR4E2 P3H4 P4HB PACSIN1 PADI3 PALM3 PAPSS2 PAX2 PAX8 PCDH1 PCK1 PCLAF PFKL PGA3 PGBD5 PGLYRP4 PHACTR4 PHKG2 PHLDA1 PHLDA3 PI4K2A PIEZO1 PIK3C2B PIK3C3 PIPOX PITX1 PKHD1 PLA2G2F PLA2G4D PLCD3 PLCE1 PLCXD1 PLEKHD1 PLEKHF1 PLEKHG6 PLEKHH3 PLG PLIN3 PLXNB2 PNMA8A PODNL1 POU3F3 POU3F4 PPARD PPARG PPDPF PPFIBP2 PPP1R13L PPP1R1A PRELP PRKN PROB1 PRODH2 PROX2 PRR35 PRRT3 PRSS8 PRXL2B PSCA PTGER3 PTGES2 PTH1R PTK6 PWP2 PWWP2B QSER1 QSOX1 RAB11FIP3 RAB15 RAB36 RAI1 RAP1GAP RARG RARRES2 RASGEF1B RASL11B RAX2 RBBP8NL RBP4 RBP5 RDH12 RDH13 RGL3 RHOV RHPN1 RIMKLA RMND5B RNASE7 RNASE8 RNF223 RNF225 RNF39 RP1L1 RPS6KL1 RRP1 RRS1 RUSC2 S100P SACK1A SACK1D SACK1H SALL1 SASH1 SCAMP5 SCIN SCN2A SCNN1B SCNN1G SCUBE2 SDC1 SDHAF4 SEMA7A SERPINA6 SERPINF1 SESN2 SFXN1 SGK2 SGSM1 SH3TC2 SHB SHISA3 SHMT1 SHPK SIGIRR SIGLEC12 SKIDA1 SLC12A1 SLC13A2 SLC13A3 SLC16A12 SLC16A9 SLC17A1 SLC17A3 SLC22A11 SLC22A12 SLC22A2 SLC22A6 SLC22A7 SLC22A8 SLC25A48 SLC26A7 SLC27A2 SLC28A1 SLC30A8 SLC34A1 SLC35F1 SLC47A2 SLC4A9 SLC50A1 SLC5A10 SLC6A13 SLC7A13 SMAGP SMARCA4 SMIM22 SMIM24 SMIM32 SMPD3 SNCG SNX31 SNX9 SOWAHB SPEF2 SPEG SPHK2 SPINK5 SPMIP8 SPNS2 SPSB3 SPTBN4 ST3GAL5 ST8SIA2 STC1 SUPT7L SYNPO2L SYT8 TAC3 TANC2 TARM1 TARS2 TBC1D2 TBX2 TEDDM1 TEKT5 TFAP2D TFCP2L1 THEM6 THOP1 THSD7A TICAM1 TINAG TINCR TMC7 TMEM132E TMEM134 TMEM139 TMEM161A TMEM174 TMEM178A TMEM184A TMEM209 TMEM238L TMEM41A TMEM51 TMEM52B TMEM72 TMEM80 TMEM86A TMEM97 TMEM98 TMUB2 TNFRSF6B TNNI3K TOM1L2 TRABD2B TRAK1 TRDN TRIM11 TRIM17 TRIM50 TRIM6 TRPM3 TRPV4 TSC22D2 TTC22 TTC36 TUBD1 TXN2 TXNDC15 UGT1A6 UGT1A9 UGT2B7 UMOD UPK1A UPK2 UPK3A UPP1 UPP2 USP2 VARS1 VASN VRTN VSIG10L WDR72 WFDC12 WFIKKN2 WSCD2 WWC1 YIF1B ZBTB7C ZNF282 ZNF283 ZNF316 ZNF419 ZNF431 ZNF544 ZNF7 ZNF714 ZNF799 ZNF83 ZNF841 ZNRF1 ZSCAN2 ZYG11A
Column: CTM2-12-e987-s008.xlsx-Urine-Urine-mRNA-differentially_abundant_genes
Caption: Next, we identified differentially abundant genes among these body fluids (Table **S5**)  Supp. Table S5 Information  Click here for additional data file

Paper: PMC9299576 (part 1 of 2)
